Paper: PMC4709882
Gene lists read by software from the paper's tables and supplementary files (Rummagene). Names were converted to human gene symbols, whatever the organism studied; row order is not kept.

Column: 40560_2015_Article_124.nxml--Target_gene
Caption: The sequences of the PCR primers used in this study are listed in Table **1**  The sequences of the PCR primers used in this studyTNF-αReverseIL-1βIL-6IL-12 p35IL-10IL-1raiNOSARG 1MCP1/CCL2CCL22CCL24CCL17GAPDHSOCS1SOCS3
Genes (9): IL10, IL6, GAPDH, CCL24, CCL22, IL1RN, CCL17, SOCS1, SOCS3
